Paper: PMC7057816
Gene lists read by software from the paper's tables and supplementary files (Rummagene). Names were converted to human gene symbols, whatever the organism studied; row order is not kept.

Column: mmr-21-04-1727.nxml--Gene_symbol
Caption: downregulated circRNAs, combined with the detailed molecular information, are presented in Tables III and **IV**  Top 15 downregulated circRNAs between tongue squamous cell carcinoma tissues and paired paracancer tissuesAHNAKANXA1FAM107BBRF2TAF15HIPK2SCNN1AZFRRANBP9KRT7PTPRFWNK1
Genes (12): FAM107B, TAF15, PTPRF, WNK1, KRT7, ZFR, SCNN1A, BRF2, RANBP9, ANXA1, HIPK2, AHNAK
